Paper: PMC4121151
Source: Rummagene, which extracts columns of genes from supplementary tables. Genes are given as human symbols even where the study used another organism, and not in the table's order.

Column: BMRI2014-291067.pdf-5-Unnamed_0
Genes (5): IGF1R, INSR, LDLR, LHCGR, FSHR

Column: BMRI2014-291067.pdf-6-Protein
Genes (12): ADCY1, ACOT2, COMT, CYP11A1, CYP19A1, FSHR, CYP1A1, INSR, CYP17A1, CYP1B1, SCARB1, LDLR
